Paper: PMC8261504 (part 87 of 183)
Source: Rummagene, which extracts columns of genes from supplementary tables. Genes are given as human symbols even where the study used another organism, and not in the table's order.

Column: ADVS-8-2101458-s006.xlsx-S_Table_8_1_TCGA-Unnamed_44
Caption: Supporting Table 8.1  Click here for additional data file
Genes (2324): AASDHPPT, ABCA12, ABCB1, ABCB7, ABCC3, ABCC4, ABCC8, ABCG1, ABHD3, ABHD4, ABI2, ABL1, ABL2, ABLIM1, ABTB1, ACAA2, ACADL, ACADS, ACER2, ACOT2, ACP1, ACSL3, ACSM3, ACTA1, ACTA2, ACTN4, ACVRL1, ADAM8, ADAMTS13, ADAMTS15, ADAMTS6, ADAR, ADARB1, ADCY2, ADCY5, ADCYAP1R1, ADGRG1, ADH1A, ADH6, ADISSP, ADK, ADM, ADRB2, ADRB3, ADSL, ADSS1, ADSS2, AEBP1, AGPAT3, AGR2, AGRN, AHCY, AHCYL2, AHSA1, AHSG, AIMP1, AIMP2, AJUBA, AKAP9, AKR1C3, AKR1C4, AKR7A3, AKT1, AKT1S1, AKT2, AKT3, ALAS1, ALCAM, ALDH1A1, ALDH1A3, ALDH2, ALDH3B2, ALDH5A1, ALDH7A1, ALDOA, AMD1, AMOT, AMPD2, AMPD3, ANGPTL2, ANGPTL4, ANK1, ANKRA2, ANKRD11, ANKRD33B, ANKRD6, ANKRD9, ANLN, ANP32A, ANPEP, ANXA1, ANXA11, ANXA3, ANXA8L1, AP1G1, AP1S2, AP2A2, AP2B1, AP2M1, AP2S1, AP3S1, AP5Z1, APBA3, APBB2, APCS, APEX1, APOBEC1, APOBEC3A, APOBEC3G, APOE, APP, APPBP2, AQP3, AQP4, AQP5, AQP9, AR, ARHGAP11A, ARHGAP15, ARHGAP21, ARHGAP28, ARHGAP5, ARHGDIB, ARHGEF1, ARHGEF2, ARHGEF7, ARID3A, ARID5B, ARL15, ARNT2, ARPC3, ARPP21, ARRB1, ARRB2, ARVCF, ASAH2, ASB12, ASB9, ASGR1, ASNS, ASPHD2, ASS1, ATF1, ATF4, ATF5, ATG12, ATG5, ATM, ATN1, ATOSA, ATP13A5, ATP1A1, ATP1A2, ATP2A1, ATP2A3, ATP2B4, ATP5MC3, ATP6V0D1, ATP6V0E1, ATP6V0E2, ATP6V1C2, ATP7B, ATR, ATXN2L, AURKA, AURKB, AVPI1, AXIN1, AXL, AZGP1, AZI2, AZIN1, B2M, B4GALT1, B4GALT2, B4GALT4, B4GALT5, BAG3, BAG6, BAHCC1, BAMBI, BARD1, BATF3, BAZ1A, BBC3, BBIP1, BBS10, BCAP29, BCAR1, BCAR3, BCAT1, BCHE, BCL10, BCL2, BCL2A1, BCL2L11, BCL3, BCL7C, BDH1, BDNF, BEND6, BEX3, BFSP1, BHLHE40, BIK, BIRC3, BIRC5, BLOC1S3, BMAL2, BMP2, BMP2K, BMPR2, BMX, BNIP3, BNIP3L, BOLA2, BOLL, BOP1, BRCA1, BRINP3, BRSK2, BST2, BTBD1, BTG2, BTK, BTN2A1, BTNL8, BTRC, BUB1B, C11orf68, C1QBP, C1QTNF9, C1S, C3orf52, C5AR1, C6orf62, C7orf25, C8A, C9orf72, CA2, CA3, CA4, CAB39L, CABIN1, CABP7, CACNA1D, CACNA1I, CACNA1S, CACNA2D3, CALD1, CALM1, CALM3, CALML5, CALR, CAMK1, CAMK2A, CAMK2G, CAMP, CANX, CAP1, CAP2, CAPG, CAPN1, CAPN6, CARD11, CARS1, CASP1, CASP4, CAST, CAVIN2, CBFA2T3, CBL, CBLN1, CBLN3, CBR3, CBS, CBX6, CBX7, CCDC171, CCDC28B, CCDC32, CCK, CCL4, CCL5, CCN1, CCN2, CCN5, CCNA2, CCNB1, CCND1, CCND2, CCNE1, CCNE2, CCNG1, CCNG2, CCP110, CCR1, CCR2, CCR7, CCR9, CCRL2, CCS, CCT2, CCT3, CD14, CD163, CD24, CD36, CD4, CD40, CD40LG, CD58, CD79B, CD80, CD9, CD99, CDA, CDC123, CDC25A, CDC40, CDC42, CDC42EP3, CDC42SE2, CDC45, CDC50B, CDC5L, CDCA5, CDCA7, CDCA7L, CDH13, CDH18, CDH2, CDH3, CDH6, CDK1, CDK19, CDK2AP1, CDK2AP2, CDK5R1, CDK6, CDK7, CDKN1A, CDKN1B, CDKN2A, CDKN2B, CDKN3, CDS1, CDS2, CDV3, CDX1, CEBPA, CEBPD, CENPA, CENPF, CENPH, CENPI, CENPK, CENPL, CENPN, CENPW, CEP55, CERCAM, CERS2, CES1, CETN2, CFAP44, CFD, CFI, CFL2, CGA, CGAS, CGNL1, CHD4, CHI3L1, CHORDC1, CHPT1, CHRNA3, CHRNB4, CHST10, CHST5, CHSY1, CHTOP, CHUK, CINP, CKAP5, CLASP1, CLCN7, CLDN1, CLDN15, CLDN17, CLEC11A, CLEC18B, CLEC5A, CLIC2, CLIP4, CLK1, CLVS1, CMTR1, CNN1, CNN3, CNOT6L, CNOT7, CNP, CNTN4, CNTNAP1, CNTNAP2, COG3, COG5, COL12A1, COL14A1, COL15A1, COL16A1, COL1A1, COL1A2, COL3A1, COL4A1, COL4A4, COL4A5, COL4A6, COL5A2, COL5A3, COL6A1, COL6A2, COL6A3, COL9A2, COL9A3, COMP, COMT, COMTD1, COPA, COPS6, CORO1A, COX17, COX4I1, COX6A2, COX8A, COX8C, CP, CPEB1, CPEB2, CPEB4, CPM, CPQ, CPT2, CRB3, CREB1, CREB3L2, CRELD2, CRK, CRKL, CRMP1, CRYAA, CRYBA4, CSF1, CSF2, CSNK2A1, CSRP1, CSRP2, CST3, CST6, CST7, CSTF2, CTDSP2, CTH, CTNNAL1, CTNNB1, CTNND1, CTNND2, CTRB1, CTSB, CTSK, CTSL, CTSS, CTTN, CUL7, CUX1, CXCL1, CXCL10, CXCL11, CXCL12, CXCL2, CXCL3, CXCL8, CXCL9, CXCR6, CYB5A, CYB5D2, CYB5R1, CYBRD1, CYCS, CYLD, CYP17A1, CYP27A1, CYP2C18, CYP2C9, CYP2E1, CYP2F1, CYP3A4, CYP3A7, CYP4B1, CYP4F22, CZIB, DAB2, DAP3, DAPK1, DAPL1, DAXX, DBF4, DBN1, DBP, DCAF10, DCC, DCLK1, DCLRE1A, DCN, DCT, DCTN1, DCTN6, DCTPP1, DCUN1D4, DDB2, DDIT4, DDR1, DDT, DDX17, DDX18, DDX21, DDX25, DDX3X, DDX4, DDX46, DDX51, DDX52, DEFB104B, DEFB128, DENND2C, DERA, DERL1, DERL2, DGKA, DGKB, DGKH, DGKQ, DHX30, DHX58, DHX9, DICER1, DIO1, DIO3, DIP2A, DKC1, DKK1, DKK3, DLD, DLG3, DLGAP1, DLGAP5, DMC1, DMD, DMTF1, DMTN, DNAI1, DNAJA1, DNAJA3, DNAJB1, DNAJB12, DNAJC1, DNAJC12, DNAJC5, DNAJC9, DNASE1L1, DNM2, DNM3, DNMT1, DNPH1, DNTT, DOK7, DPAGT1, DPF1, DPYD, DPYSL2, DSC3, DSCC1, DSP, DSPP, DST, DTL, DTNA, DTX1, DUS3L, DUSP10, DUSP22, DUSP5, DUSP6, DUSP7, DUT, DVL2, DVL3, DYNC1LI2, DYNLL1, DYNLT3, DYRK2, E2F3, E2F5, E2F8, EBF3, EBP, ECI2, ECM2, ECPAS, ECRG4, ECSIT, ECT2, EDEM1, EDIL3, EDN1, EED, EEF1E1, EEF2, EEF2K, EFNA1, EFNA2, EFNB2, EFNB3, EFS, EGF, EGFR, EGLN3, EGR1, EGR3, EHHADH, EI24, EID1, EIF1, EIF1AX, EIF2B5, EIF2S1, EIF3A, EIF3B, EIF4A2, EIF4G1, EIF5B, ELAVL4, ELF1, ELF5, ELK3, ELL, ELL2, ELMO1, ELOVL2, ELOVL4, EMC3, EMILIN1, EMP1, ENC1, ENO1, ENO2, EP300, EPAS1, EPB41L1, EPB41L3, EPHA6, EPHB2, EPHB3, EPS15, EPS8, ERBB2, ERBB3, ERBB4, ERC1, ERCC2, ERCC3, ERCC5, ERCC6L, ERCC8, ERGIC1, ERGIC3, ERICH3, ERVW-1, ESM1, ESPL1, ESR1, ESR2, ETF1, ETS1, EXOC6B, EXOSC2, EXOSC4, EXOSC8, EXTL1, EXTL3, EYA2, EZH2, EZR, F11R, F12, F13B, F2, F2RL1, F3, F9, FAM168B, FAM234A, FAM3A, FAM76B, FANCM, FAP, FAS, FASLG, FAT1, FAT2, FBL, FBN1, FBN2, FBP2, FBXL7, FBXO2, FBXO5, FBXW5, FCGR2C, FCN2, FDX1, FEM1B, FGA, FGF1, FGF16, FGF17, FGF2, FGF22, FGF3, FGF4, FGF7, FGF8, FGF9, FGFR1, FGFR4, FGL2, FHIT, FHL1, FHL2, FIBIN, FIGLA, FIS1, FJX1, FKBP10, FLNA, FLNB, FLT1, FLT3LG, FLT4, FMN2, FMO5, FMOD, FN1, FNBP1, FNBP4, FNTA, FOS, FOSL2, FOXA1, FOXC2, FOXJ2, FOXN1, FOXP3, FRS2, FSCN1, FSCN2, FSD1L, FSTL3, FTH1, FUS, FXYD2, FYN, FZD10, FZD6, GAB1, GABPA, GABRB3, GAD1, GADD45B, GALNT12, GALNT3, GALNT4, GAP43, GAS1, GATA3, GATD3, GATM, GBA3, GBP1, GBP7, GCGR, GCH1, GCLM, GDF15, GDF3, GDNF, GEMIN2, GEMIN4, GFAP, GFPT2, GFUS, GHITM, GIMAP5, GJA1, GJA5, GJB3, GLCE, GLIPR1, GLO1, GLT8D2, GLUL, GLYAT, GLYR1, GMFB, GMPR, GMPS, GNA11, GNA12, GNA13, GNAI1, GNB1, GNB1L, GNB3, GNG10, GNG11, GNG13, GNG3, GNG5, GNG7, GNGT1, GNMT, GNPNAT1, GOLPH3, GOLPH3L, GOSR1, GOT2, GPAT2, GPCPD1, GPD1L, GPM6B, GPR137B, GPR161, GPR39, GPR82, GPSM1, GPX1, GPX4, GRAMD1B, GRAP2, GRB10, GRB2, GREM1, GRID1, GRIN2A, GRM5, GRPEL2, GSDMB, GSDMD, GSK3A, GSN, GSPT1, GSS, GSTA4, GSTK1, GSTM4, GSTP1, GTF2B, GTF2E2, GTF2F1, GTF2H1, GTF2H3, GTF2IRD1, GTPBP4, GTSE1, GUCD1, GUCY1B1, GZMA, GZMB, H2AC17, H2AC18, H2BC12, H2BC13, H2BC5, H3-3B, H4C1, H4C15, H4C3, H4C8, H6PD, HACL1, HADH, HAP1, HBEGF, HBP1, HCAR1, HDAC1, HDAC5, HDC, HDGF, HDHD5, HELLS, HERPUD1, HEY1, HILPDA, HK1, HLA-C, HLA-DMA, HLA-DQA1, HLA-DQB1, HLA-DRA, HLA-DRB1, HLA-DRB4, HLA-DRB5, HLA-F, HLA-G, HMGA1, HMGB1, HMGB2, HMGCS2, HMGN3, HMMR, HMOX1, HMOX2, HNF1A, HNF4A, HNRNPA3, HNRNPAB, HNRNPD, HNRNPDL, HNRNPH2, HORMAD1, HOXA7, HOXA9, HOXB13, HOXB7, HOXC6, HPCA, HPDL, HPRT1, HPSE2, HS1BP3, HS2ST1, HS3ST3A1, HS3ST3B1, HSD11B1, HSD17B10, HSD17B3, HSDL2, HSP90AA1, HSP90B1, HSPA13, HSPA1B, HSPA5, HSPA6, HSPB3, HSPBP1, HSPD1, HSPG2, HTR2C, HTRA1, HUNK, IARS1, ICAM1, ICAM3, ID1, ID3, IDH1, IDH2, IDH3A, IDO1, IDO2, IER2, IER3, IFI27, IFI30, IFI44, IFIT1, IFIT5, IFNA14, IFNA21, IFT22, IGDCC3, IGF1R, IGF2, IGFBP2, IGFBP5, IKBKB, IKBKG, IL10RA, IL11RA, IL12B, IL18R1, IL18RAP, IL1B, IL1R1, IL1RN, IL2, IL2RA, IL32, IL36G, IL36R, IL6, IL6ST, IL7, ILDR1, ILK, ILRUN, IMPG1, INHBB, INPP5A, INSIG1, INSIG2, INTS6, IQGAP2, IQGAP3, IQSEC1, IRAK2, IRF2BP2, IRF3, IRF4, IRF9, IRS1, IRS2, IRX2, IRX5, ISG15, ISL1, ITCH, ITGA2B, ITGA4, ITGA5, ITGA9, ITGAL, ITGAM, ITGAV, ITGAX, ITGB1, ITGB2, ITGB3, ITGB6, ITGB7, ITGB8, ITIH5, ITK, ITPK1, ITPR2, ITSN1, JAG1, JAK2, JAK3, JAKMIP2, JAM2, JAML, JMJD1C, JUN, JUNB, JUND, KAT2A, KAT2B, KCNA2, KCNF1, KCNIP2, KCNJ6, KCNK5, KCNK6, KCNN3, KCNQ1, KCNQ4, KDM2B, KDM7A, KIAA0930, KIAA2013, KIF16B, KIF1C, KIF20A, KIF22, KIF5B, KIFAP3, KIRREL3, KIT, KL, KLF2, KLF4, KLF6, KLF9, KLHDC3, KLHL21, KLHL24, KLHL9, KLK13, KLK7, KLRK1, KNOP1, KNSTRN, KPNA3, KRAS, KRIT1, KRR1, KRT15, KRT18, KRT33A, KRT34, KRT8, KRTAP13-1, KRTDAP, LAGE3, LALBA, LAMB1, LAMB3, LAMP1, LAPTM5, LATS1, LBH, LBR, LCN2, LDHB, LEP, LEPR, LEPROT, LGALS1, LGALS14, LGALS2, LGALS3BP, LGALS8, LGMN, LGR4, LGR5, LHB, LHFPL2, LIF, LIFR, LIMK2, LIMS2, LIX1L, LMCD1, LMNB1, LMO7, LOX, LPAR6, LPCAT2, LPGAT1, LPIN1, LPL, LRCH1, LRFN5, LRP12, LRP5, LRP8, LRRC15, LRRC47, LRRFIP1, LRRFIP2, LRRN1, LSM4, LSM7, LSR, LST1, LTB, LTBP4, LTBR, LUM, LY6D, LY9, LY96, LYZ, LZTS1, M6PR, MAD2L1, MADD, MAF, MAG, MAGEA6, MAGED2, MAK16, MALL, MAML1, MAN1A1, MAN1A2, MANEAL, MANF, MAP1B, MAP2, MAP2K1, MAP2K3, MAP2K5, MAP2K6, MAP2K7, MAP3K1, MAP3K11, MAP3K14, MAP3K4, MAP3K5, MAP3K7, MAP3K8, MAP7D2, MAPK1, MAPK10, MAPK11, MAPK12, MAPK13, MAPK14, MAPK3, MAPK6, MAPK7, MAPK8, MAPKAPK3, MAST4, MATK, MATN3, MAVS, MBD3, MBOAT1, MBOAT7, MCAM, MCFD2, MCL1, MCM10, MCM2, MCM3, MCM4, MCM5, MCM8, MCTP1, MEAF6, MED13L, MEF2C, MEFV, MEIS1, MEIS2, MEN1, MEST, MET, METTL26, METTL3, MFAP2, MFN1, MFSD2A, MGP, MGST2, MGST3, MICB, MID1IP1, MIOX, MIX23, MKI67, MKNK2, MMD, MMP1, MMP15, MMP16, MMP19, MMP2, MMP3, MMP7, MMP9, MMUT, MN1, MNDA, MOCS2, MON1A, MPHOSPH8, MPP3, MRGPRG, MRPL11, MRPL15, MRPL3, MRPL36, MRPS18B, MRPS21, MRPS33, MS4A1, MSH2, MSI2, MSMO1, MSN, MST1, MST1R, MSX2, MT-CO3, MT-ND4, MT1HL1, MT1X, MT2A, MT3, MTCH1, MTERF2, MTF2, MTHFD2, MTIF2, MTNR1A, MTO1, MTPN, MUC5AC, MUSK, MVB12A, MVK, MVP, MX2, MXI1, MXRA5, MYB, MYBL1, MYBL2, MYBPC1, MYC, MYDGF, MYEF2, MYH10, MYH3, MYLK2, MYO18B, MYO1F, MYO5C, MYRF, MZF1, N4BP2L1, NAB1, NAGK, NAGS, NAPEPLD, NARF, NARS1, NCAM1, NCAM2, NCAPD3, NCAPG, NCAPH, NCBP2, NCF2, NCOA3, NCOA4, NCOA6, NCOR1, NDFIP1, NDN, NDNF, NDRG1, NDRG3, NDUFA1, NDUFA3, NDUFC1, NDUFS1, NECTIN3, NEDD1, NEDD9, NEFL, NEK1, NEK2, NELL2, NEO1, NES, NFATC3, NFATC4, NFE2L1, NFIA, NFKB1, NFKB2, NFKBIA, NFKBIB, NFKBIL1, NFKBIZ, NFU1, NFX1, NFYC, NGEF, NHLH1, NHS, NID1, NID2, NINL, NIT2, NKX2-1, NKX6-1, NLN, NLRC5, NLRP2, NMB, NME1, NMRK1, NMT1, NMT2, NOP2, NOS2, NOTCH2, NPAT, NPEPL1, NPFFR2, NPR3, NPTX2, NPY2R, NR2F1, NR3C2, NR4A2, NRAS, NRBP2, NRDC, NRG1, NSA2, NSG1, NSMAF, NT5C1A, NUDT1, NUDT13, NUDT19, NUDT2, NUFIP2, NUMA1, NUMB, NUP155, NUP210, NUP214, NUP43, NUP50, NUP58, NUSAP1, NXF1, NXN, NXNL1, NXT2, OAS2, OASL, OAT, OBSCN, OCLN, ODC1, ODF2L, OGG1, OLA1, OLFM1, OLR1, OR13A1, OR1M1, OR5P2, OR7A5, ORC1, ORC4, ORC5, OSBPL1A, OSBPL3, OSR2, OXGR1, OXNAD1, P2RX4, P2RY2, P4HA1, PAEP, PAK1, PAK2, PALM, PALM2AKAP2, PANX2, PAPSS2, PARN, PARP1, PARP3, PATJ, PAWR, PAX3, PBK, PBX3, PCDHB16, PCDHGC3, PCK2, PCLAF, PCM1, PCNA, PCOLCE2, PDAP1, PDE3B, PDE4B, PDE8B, PDGFRB, PDK1, PDK4, PDLIM1, PDLIM4, PDLIM5, PDP1, PDPK1, PDZD8, PECAM1, PEG3, PEMT, PENK, PEPD, PEX14, PEX5, PF4, PFAS, PFKL, PFKP, PFN2, PGK1, PGRMC2, PHACTR2, PHB1, PHF11, PHGDH, PHLDA2, PHLDA3, PI4K2A, PIAS2, PIGR, PIGS, PIK3AP1, PIK3C2B, PIK3CA, PIK3R1, PIK3R2, PIK3R5, PIM1, PIMREG, PIP4P1, PIP5K1A, PIP5K1B, PIP5K1C, PKP1, PLA2G12B, PLA2G1B, PLA2G4A, PLA2G4F, PLAC8, PLAT, PLAUR, PLB1, PLCB1, PLCB2, PLCB3, PLCB4, PLCG1, PLCG2, PLD3, PLEC, PLEKHA6, PLEKHG4, PLEKHG5, PLEKHO1, PLIN2, PLK1, PLK2, PLK4, PLOD2, PLOD3, PLP1, PLP2, PLPP1, PLS1, PLSCR1, PMAIP1, PMF1, PMP22, PMS2, PNLIP, PNP, PNRC1, POLD1, POLD2, POLE, POLE2, POLE3, POLQ, POLR1H, POLR2C, POLR2G, POLR2H, POLR2I, POLR3F, POLR3GL, POM121, POPDC3, POU2F1, PPARA, PPARG, PPBP, PPIA, PPID, PPIL6, PPL, PPM1A, PPM1B, PPM1L, PPP1R12C, PPP1R16B, PPP1R18, PPP1R2, PPP1R3C, PPP1R3E, PPP2R2B, PPP2R5C, PPP2R5E, PPP3CA, PPP3CB, PPP5C, PRAF2, PRC1, PRDM9, PRELID2, PRELP, PRG2, PRG3, PRIM2, PRKACA, PRKACB, PRKACG, PRKAR1A, PRKAR2A, PRKCA, PRKCB, PRKCD, PRKCE, PRKCG, PRKCSH, PRKCZ, PRKD3, PRKDC, PRKG1, PRMT1, PRMT2IP, PRMT8, PRODH, PROKR1, PROM1, PROSER3, PRPF31, PRPS1, PRRT2, PRSS23, PSD3, PSEN2, PSIP1, PSMA3, PSMA6, PSMB10, PSMB3, PSMB4, PSMB6, PSMB7, PSMB8, PSMB9, PSMC1, PSMC2, PSMC3, PSMC3IP, PSMC4, PSMC5, PSMC6, PSMD1, PSMD2, PSMD3, PSMD9, PSME4, PSRC1, PTGER4, PTGS2, PTK2, PTK2B, PTMA, PTP4A1, PTP4A2, PTP4A3, PTPN11, PTPN12, PTPN22, PTPN6, PTPRC, PTPRF, PTPRN2, PTPRO, PTPRU, PTTG2, PWP1, PWP2, PXDN, PXN, PYGB, QPCT, QSOX1, QTRT2, RAB10, RAB20, RAB28, RAB3D, RAB5A, RAB6B, RABGAP1, RAC1, RAC2, RACGAP1, RAD18, RAD21, RAD51, RAD9A, RAF1, RAI1, RAMP1, RANBP1, RAP1A, RAPGEF2, RARA, RARG, RARRES1, RARRES2, RARS1, RASGRP1, RASL11A, RASSF1, RASSF4, RASSF6, RB1, RBBP9, RBM3, RBM6, RBMS3, RBP1, RBP4, RCAN2, RCBTB2, RCN1, RDH5, REEP5, REG1A, RELA, REM1, RENBP, RERE, RET, RETREG1, RETREG2, RFC3, RFC4, RFXANK, RGCC, RGL1, RGP1, RGS1, RGS14, RGS18, RGS19, RGS9, RHD, RHOA, RHOB, RICTOR, RIF1, RIN2, RIOK3, RNASE9, RNASET2, RND1, RNF115, RNF13, RNF135, RNF141, RNF144B, RNF169, RNF19A, RNF24, RNF25, RNGTT, RNH1, RNPEPL1, ROCK1, ROCK2, ROGDI, ROR1, RPA2, RPA3, RPL26, RPL29, RPL3, RPL35, RPL35A, RPL36, RPL39, RPL7, RPLP0, RPS14, RPS16, RPS19, RPS2, RPS24, RPS6KA1, RPS6KA2, RPS6KA3, RPS6KA5, RPS6KB1, RPS6KB2, RPS7, RPS8, RRAGA, RRM1, RRM2, RRM2B, RRS1, RSAD2, RSPH6A, RSPO2, RSRP1, RTF2, RTL8C, RTP4, RUBCNL, RUNX3, RUVBL1, RUVBL2, RXRA, RYBP, S100A13, S100A2, S100A4, S100A6, S100A8, S100P, S100Z, S1PR1, SAC3D1, SACK1B, SACS, SAFB, SAMD9, SAMSN1, SART3, SASS6, SATB1, SBF1, SC5D, SCAMP3, SCAMP5, SCARB2, SCD, SCG2, SCG5, SCN4A, SCN8A, SCNN1B, SCUBE2, SCX, SCYL3, SDC2, SDC4, SDCCAG8, SDHA, SDHC, SDHD, SEC14L2, SEC61A2, SEC61G, SECTM1, SEL1L, SEL1L3, SELENOP, SELL, SEMA3B, SEMA6D, SENP2, SERBP1, SERPINE1, SERPINI1, SESN1, SESN2, SF1, SF3B1, SF3B5, SFN, SFPQ, SFRP1, SFRP4, SFT2D3, SFTPA2, SFTPB, SFTPC, SGCG, SGK1, SGPL1, SGTA, SH2B2, SH2D1A, SH3BGRL, SH3GLB1, SHC1, SHISA2, SHISA7, SIAH1, SIAH2, SIK2, SIM2, SIN3A, SIN3B, SIPA1L2, SIRPA, SIVA1, SIX1, SKP1, SLA2, SLC11A2, SLC13A2, SLC15A2, SLC16A1, SLC16A4, SLC16A5, SLC16A9, SLC17A1, SLC1A4, SLC20A1, SLC20A2, SLC22A5, SLC23A2, SLC25A10, SLC25A13, SLC25A3, SLC25A6, SLC26A11, SLC28A2, SLC29A1, SLC2A3, SLC30A1, SLC35F5, SLC35F6, SLC37A1, SLC38A4, SLC39A4, SLC39A8, SLC3A2, SLC40A1, SLC46A3, SLC4A7, SLC4A8, SLC5A5, SLC6A15, SLC6A18, SLC6A3, SLC6A6, SLC7A1, SLC7A2, SLC7A6, SLC7A7, SLC8A1, SLC9A9, SLCO1A2, SLCO4A1, SLITRK5, SLK, SLMAP, SMAD3, SMAD4, SMAD5, SMAD6, SMC1A, SMC3, SMC4, SMC6, SMG7, SMIM14, SMNDC1, SMTN, SMURF2, SNAI1, SNAI2, SNCB, SNN, SNRPD1, SNRPD3, SNTB1, SNW1, SNX1, SNX5, SNX9, SOBP, SOCS2, SOD1, SOD2, SORBS1, SORCS2, SORL1, SOS1, SOWAHC, SOX2, SOX3, SOX4, SOX9, SP1, SPA17, SPAG5, SPAG9, SPARC, SPATA13, SPIC, SPIN4, SPINK9, SPINT2, SPP1, SPRY2, SPRYD7, SPTAN1, SPTBN4, SQLE, SRC, SRD5A1, SRGAP2, SRGAP3, SRP72, SRP9, SRPX2, SRSF1, SRSF11, SRSF2, SRSF3, SRSF6, SSRP1, SSX3, ST13, ST3GAL2, ST3GAL6, ST6GALNAC2, ST6GALNAC4, STAB1, STAG3, STAMBP, STARD5, STAT1, STAT5A, STAT5B, STAT6, STBD1, STC2, STK26, STK3, STK40, STMN1, STOML1, STRADA, STRAP, STX11, STX5, STYX, SUCLA2, SUMO2, SUPT16H, SUPT4H1, SV2C, SVIP, SYN1, SYNJ2, SYNPO2, SYPL2, SYTL2, TAB2, TAB3, TACC1, TACR2, TAF4B, TAF6, TAGLN, TANGO2, TAPBPL, TARP, TBCE, TBX5, TBXA2R, TCEA1, TCEA3, TCEAL2, TCF3, TCF7L2, TDG, TEAD4, TECTB, TENT4A, TENT5C, TEX13B, TFAM, TFAP4, TFDP1, TFDP2, TFPI, TFPI2, TGFA, TGFB1, TGFB1I1, TGIF1, TH, THBD, THBS1, THBS2, THBS3, THEMIS2, THUMPD1, THY1, TIAM1, TIE1, TIGAR, TIMELESS, TIMM22, TIMM8B, TIMP3, TIMP4, TIRAP, TJP1, TJP2, TK1, TLCD4, TLE1, TLE3, TLE4, TLE5, TLN1, TLX2, TM6SF1, TM9SF3, TMA16, TMBIM6, TMCC1, TMEM128, TMEM131L, TMEM187, TMEM192, TMEM243, TMEM59L, TMLHE, TMPO, TMPRSS15, TMPRSS2, TMPRSS3, TMSB15B, TMSB4X, TMTC3, TMX4, TNC, TNF, TNFAIP2, TNFAIP3, TNFRSF10B, TNFRSF12A, TNFRSF13B, TNFRSF1A, TNFRSF21, TNFRSF9, TNFSF10, TNK2, TNNC2, TNNT1, TNNT3, TNPO1, TNPO2, TNS1, TNS4, TOB1, TOGARAM1, TOP1, TOP2A, TOP3A, TOPBP1, TOX3, TP53, TP53INP1, TPBG, TPGS2, TPI1, TPP1, TPRG1L, TPSAB1, TPSB2, TRAF3, TRAF3IP3, TRAT1, TREM2, TRIB1, TRIB3, TRIM34, TRIM37, TRIM67, TRMT61B, TRNT1, TRO, TRPC4, TRPC4AP, TRPM3, TRPS1, TRPV6, TSC22D1, TSC22D2, TSC22D3, TSG101, TSHZ2, TSNAX, TSPAN2, TSPAN33, TSPAN4, TSPAN5, TST, TTK, TTLL4, TUBA1A, TUBA3D, TUBA4A, TUBB, TUBB2A, TUBB4B, TUBG1, TUBG2, TUG1, TVP23B, TWIST1, TXN, TXNIP, TXNRD1, TYMS, U2AF1, UBB, UBE2E3, UBE2R2, UBE2T, UBE2V2, UBE4B, UBL7, UBR5, UBTF, UBXN1, UBXN4, UCHL1, UGCG, UGDH, UGT1A1, UGT1A3, UGT1A6, ULBP2, ULK2, UPF3B, UPK2, UPP1, UQCC5, UQCRFS1, UQCRQ, UROD, USP12, USP13, USP18, USP28, USP46, USP6, USP7, USP9X, UTP4, UVRAG, VAMP5, VAPB, VAT1, VAV1, VAV2, VBP1, VDAC1, VEGFC, VIP, VIPR2, VNN2, VPS13B, VPS37A, VPS37C, VPS4B, VRK2, VSIG10L, WDR1, WDR45, WDR77, WIPI1, WNT1, WNT9A, WWC2, WWP2, XAF1, XDH, XPA, XPC, XRCC2, YAP1, YEATS2, YJU2, YKT6, YTHDC2, YTHDF1, YWHAH, YWHAQ, YWHAZ, ZAN, ZBTB16, ZBTB21, ZBTB39, ZBTB7B, ZC2HC1C, ZCCHC10, ZFP1, ZFP30, ZFP36, ZFP36L1, ZFR, ZHX2, ZIC3, ZIK1, ZMAT3, ZMYM2, ZMYND8, ZNF202, ZNF217, ZNF268, ZNF281, ZNF331, ZNF335, ZNF367, ZNF37A, ZNF395, ZNF423, ZNF436, ZNF440, ZNF544, ZNF572, ZNF710, ZNF785, ZNF804A, ZNF852, ZNF91, ZNRD2, ZSCAN26, ZYG11B
